Paper: PMC5408832
Source: Rummagene, which extracts columns of genes from supplementary tables. Genes are given as human symbols even where the study used another organism, and not in the table's order.

Column: 12885_2017_Article_3275.nxml--Markers
Caption: was revealed in the sarcomatoid component between the two tumors (P > 0.05) (Table **2**)  The expression differences of CAIX, CD10, vimentin, CK7 and CD117 between CCRCC and ChRCCs in the carcinoma and sarcomatoid differentiationC+CAIXCD10VimentinCK7CD117
Genes (12): AMACR, BCL2, CA9, CD34, CD99, KIT, KRT7, MME, PAX8, PMEL, SMN1, TP53
